Paper: PMC6134718
Source: Rummagene, which extracts columns of genes from supplementary tables. Genes are given as human symbols even where the study used another organism, and not in the table's order.

Column: 12917_2018_1607_MOESM2_ESM.xlsx-Ark1-Unnamed_1
Caption: public database (GenBank, NCBI) and are listed together with reaction conditions in Additional file **2**  Primers and reaction conditions. Gene functional class, gene abbreviation, gene name, gene bank entry and primer sequences used in the real time qPCR analysis. Calculated PCR efficiency and correlation are also listed. (XLSX 28 kb)
Genes (28): IL1RN, STS, TLR4, RPLP0, IL1B, GFAP, CXCL8, GAPDH, HAMP, TTR, HPRT1, UBC, SDHA, TLR9, TIMP1, CA1, SSTR1, ACTB, IL6, CGN, TF, FBF1, LTF, IL10, PPIA, IGF1, SERPINA1, C3
